Source: Rummagene, which extracts columns of genes from supplementary tables. Genes are given as human symbols even where the study used another organism, and not in the table's order.

Genes (8): PGD, FMO3, CYP2E1, TMT1B, HSD17B12, GATM, FCN2, FTH1
Column: v1.xml-Table_1-Gene_name

Genes (14): ALDH1L1, PYGL, CYP2E1, PCBP1, SLCO2B1, CAT, PRDX1, MAT1A, ALDH2, H1-3, TMT1B, KMO, HSPB1, HPD
Column: v1.xml-Table_2-Gene_name

Paper: PMC13601454
